Paper: PMC10924042
Source: Rummagene, which extracts columns of genes from supplementary tables. Genes are given as human symbols even where the study used another organism, and not in the table's order.

Column: OPEN-13-e202300171-s001.pdf-34-B
Genes (6): C12orf57, C2, C3, C4A, C7, NUCLEOLIN

Column: OPEN-13-e202300171-s001.pdf-34-D
Genes (10): C12orf57, C2, C4A, C5, C6, C7, PLAC8, POLR3H, SUPT20H, TBL1XR1

Column: OPEN-13-e202300171-s001.pdf-34-D_1
Genes (8): C12orf57, C2, C6, C7, PLAC8, POLR3H, SUPT20H, TBL1XR1

Column: OPEN-13-e202300171-s001.pdf-44-N1
Genes (10): C12orf57, C2, C3, C4A, C5, C6, C7, C9, PLAC8, SUPT20H

Column: OPEN-13-e202300171-s001.pdf-51-C2
Genes (10): C12orf57, C1S, C3, C4A, C5, C6, C7, C9, PLAC8, SUPT20H

Column: OPEN-13-e202300171-s001.pdf-65-O3
Genes (5): BBS9, C3, C5, C7, PLAC8
